Paper: PMC12396419 (part 7 of 10)
Gene lists read by software from the paper's tables and supplementary files (Rummagene). Names were converted to human gene symbols, whatever the organism studied; row order is not kept.

Column: mmc3.xlsx-ALk2-7-Gene_names
Genes (702): A1BG, A2M, ACAA2, ACADVL, ACAN, ACTN1, ACTN4, ACTR2, ACTR3, ADAMTSL4, ADH5, AEBP1, AGRN, AGT, AHCY, AHNAK, AHSG, AIFM1, AK1, AKAP12, AKR1A1, AKR1B1, ALAD, ALB, ALDH1A1, ALDH1B1, ALDH9A1, ALDOA, AMBP, AMPD1, ANG, ANK1, ANP32B, ANP32E, ANXA1, ANXA11, ANXA4, ANXA5, ANXA6, AOC3, AP2B1, APCS, APOA1, APOA2, APOA4, APOB, APOC1, APOC2, APOC3, APOD, APOE, APOF, APOH, APOL1, APOLD1, ARF4, ARHGAP1, ARHGDIA, ARHGDIB, ARPC1B, ARPC2, ARPC3, ARPC4, ARPC5, ASPN, ATIC, ATL3, ATP2A2, ATP2A3, ATP5F1A, ATP5F1B, ATP5F1C, ATP5IF1, ATP5MF, ATP5MG, ATP5PB, ATP5PD, ATP5PO, ATP6V1A, AZU1, B2M, B4GALT5, BANF1, BASP1, BAX, BCAM, BCAP31, BGN, BLMH, BLVRB, C1QB, C1QC, C1R, C1S, C3, C4BPA, C5, C6, C7, C8A, C8B, C8G, C9, CA1, CA2, CALD1, CALR, CALU, CANX, CAP1, CAPG, CAPN1, CAPZA1, CAPZA2, CAPZB, CAST, CAT, CAV1, CAV2, CAVIN1, CAVIN3, CBR1, CCDC80, CCL18, CCL19, CCN1, CCT3, CCT4, CCT7, CCT8, CD34, CD44, CD59, CD63, CD74, CD82, CD9, CDC37, CDC42, CDH13, CDV3, CFB, CFD, CFH, CFL1, CHIT1, CHMP4B, CIRBP, CKAP4, CKB, CLEC3B, CLIC1, CLIC4, CLTA, CLTC, CLU, CMA1, CNDP2, CNN1, CNN2, CNN3, COL12A1, COL14A1, COL15A1, COL18A1, COL1A1, COL1A2, COL21A1, COL3A1, COL4A1, COL4A2, COL4A5, COL4A6, COL5A2, COL6A1, COL6A2, COL6A3, COPA, COPB1, CORO1A, CORO1C, COTL1, COX4I1, COX5A, COX5B, CP, CPA3, CPB2, CPZ, CRIP1, CRIP2, CROCC, CRYAB, CRYZ, CS, CSE1L, CSRP1, CSRP2, CST3, CSTB, CTSB, CTSC, CTSD, CTSG, CUTA, CYB5R3, CYBB, CYCS, DARS1, DBI, DBN1, DCD, DCN, DDAH2, DDOST, DECR1, DERA, DES, DHRS7, DHX9, DLST, DNPEP, DPT, DPYSL2, DPYSL3, DSTN, DUSP3, DYNC1H1, ECH1, EEF1D, EEF1G, EEF2, EFEMP1, EFEMP2, EHD2, EHD4, EIF4H, ELANE, ELAVL1, ELN, EMD, EMILIN1, ENDOD1, ENO1, ENO2, ENTPD1, EPHX1, ERGIC1, ERH, ERP44, ESD, ESYT2, ETFA, ETFB, F10, F13A1, F2, F9, FABP5, FAU, FBLN1, FBLN2, FBLN5, FBN1, FERMT2, FGA, FGB, FGG, FHL1, FKBP1A, FLNA, FLNB, FLNC, FN1, FSCN1, FTH1, FTL, GANAB, GAPDH, GC, GCC1, GDI2, GFUS, GLO1, GNAI2, GNAS, GNB1, GNG12, GOT2, GPI, GPX3, GREM1, GSN, GSR, GSTM3, GSTO1, GSTP1, H1-0, H1-3, H4C1, HADH, HADHA, HADHB, HBA1, HBB, HBD, HCLS1, HLA-A, HLA-DRA, HLA-DRB1, HMGB2, HNRNPA2B1, HNRNPA3, HNRNPAB, HNRNPC, HNRNPD, HNRNPF, HNRNPK, HNRNPM, HNRNPU, HP, HPX, HRG, HRNR, HSP90AA1, HSP90AB1, HSP90B1, HSPA5, HSPA8, HSPA9, HSPB1, HSPB6, HSPD1, HSPG2, HTRA1, HYDIN, IDH1, IDH2, IGFALS, IGFBP5, IGFBP7, ILF2, ILK, INHBC, IQGAP1, ITGA1, ITGAV, ITGB1, ITGB6, ITIH1, ITIH2, ITIH3, ITIH4, ITIH5, JCHAIN, KANK2, KCTD12, KNG1, KPNB1, KRT1, KRT10, KRT2, KRT9, LAMA4, LAMA5, LAMB1, LAMB2, LAMC1, LAMP1, LAMP2, LAP3, LASP1, LBP, LCP1, LDB3, LDHA, LDHB, LGALS1, LGALS3, LGALS3BP, LIPA, LMNA, LMNB1, LMNB2, LMOD1, LPP, LRG1, LRP1, LRP8, LSP1, LTA4H, LTBP1, LTBP4, LTF, LUM, LXN, LYZ, MAP4, MAPK1, MARCKS, MATR3, MCAM, MDH2, MDK, MECP2, MEP1B, MFAP4, MFGE8, MGP, MGST3, MIB2, MIF, MMP2, MMP23B, MSN, MT-ATP6, MT-CO2, MUSTN1, MVP, MYH10, MYH11, MYH13, MYH9, MYL6, MYL9, MYLK, MYO1C, MYO1D, MZB1, NACA, NAP1L1, NDUFB10, NDUFS1, NIBAN1, NID1, NID2, NNMT, NPEPPS, NPM1, NPNT, NUCLEOLIN, NXF2, OGN, OLFML1, OLFML3, ORM1, ORM2, P4HB, PAFAH1B2, PAFAH1B3, PALLD, PARK7, PARP1, PCBP1, PCMT1, PCOLCE, PCOLCE2, PCYOX1, PDIA3, PDIA4, PDIA6, PDLIM1, PDLIM2, PDLIM5, PDLIM7, PEBP1, PFN1, PGK1, PGLYRP2, PGM5, PGRMC1, PHB2, PKM, PLA2G2A, PLEC, PLEKHG5, PLG, PLIN3, PLS3, PLTP, PNP, PODN, POLR3D, PON1, POSTN, PPIA, PPIB, PPIC, PPP1R12A, PRDX1, PRDX2, PRDX3, PRDX5, PRDX6, PRELP, PRG2, PRKCSH, PRKG1, PROC, PRPH, PSAP, PSMA1, PSMA5, PSMB9, PSMD5, PSME1, PTGDS, PTGIS, PTMA, PTMS, PTPA, PYGB, QSOX1, RAB10, RAB7A, RACK1, RAD23B, RAN, RARRES2, REEP5, RHOA, RNASE3, RNASE4, RNH1, RP2, RPL10A, RPL11, RPL12, RPL14, RPL15, RPL18A, RPL21, RPL22, RPL23A, RPL27, RPL31, RPL38, RPL4, RPL6, RPL7, RPL7A, RPL8, RPLP2, RPN1, RPN2, RPS14, RPS15A, RPS16, RPS17, RPS19, RPS2, RPS20, RPS25, RPS3, RPS3A, RPS5, RPS6, RPSA, RRAS, RSU1, RTN4, RTRAF, RTTN, S100A10, S100A11, S100A4, S100A6, S100A8, S100A9, S100P, SAA1, SAA4, SAMHD1, SCPEP1, SDC1, SEC22B, SEC23A, SELENBP1, SERPINA1, SERPINA3, SERPINA4, SERPINB6, SERPINC1, SERPIND1, SERPINE2, SERPINF1, SERPINF2, SERPING1, SERPINH1, SFN, SFPQ, SFRP1, SFRP2, SH3BGRL, SLC12A5, SLC25A3, SLC25A4, SLC2A1, SLC4A1, SLIT3, SMTN, SNCA, SNCG, SNRPD1, SNRPD3, SNX6, SOD2, SOD3, SORBS1, SORBS2, SORBS3, SPCS2, SPON1, SPP2, SPTA1, SPTAN1, SPTB, SPTBN1, SQOR, SRI, SRP14, SRPX, SRSF3, SSBP1, STAT1, STIP1, STOM, STT3A, SUB1, SUSD5, SVEP1, SYNM, SYPL1, TAGLN, TAGLN2, TBCB, TES, TF, TGFBI, TGM2, THBS1, THY1, TIMP3, TINAGL1, TKT, TLN1, TMED10, TMED9, TMEM109, TMEM119, TMEM43, TMSB10, TMSB4X, TMT1A, TNC, TNFSF13, TNR, TNS1, TNXB, TPI1, TPM1, TPM2, TPM3, TPM4, TPP1, TRIM28, TRIM4, TRIM9, TRIP10, TTC29, TTN, TTR, TUBB, TUFM, TXN, TXNDC5, UBA1, UBE2I, UQCRC2, VARS1, VASP, VAT1, VCAN, VCL, VCP, VDAC1, VDAC2, VIM, VTN, VWA1, VWF, WARS1, WDR1, XRCC5, XRCC6, YWHAB, YWHAE, YWHAG, YWHAH, YWHAQ, YWHAZ, ZYX

Column: mmc3.xlsx-ALk2-8-Gene_names
Genes (367): A2M, ACP5, ADAM10, AEBP1, AFAP1L1, AGT, AHNAK, AHSG, AKAP9, AKR1A1, ALB, AMBP, ANG, ANGPTL3, ANXA1, ANXA11, ANXA5, ANXA6, APCS, APOA1, APOA2, APOA4, APOA5, APOB, APOC1, APOC2, APOC3, APOD, APOE, APOH, ARPC4, ARRDC1, ATP5F1A, ATP6V0A4, ATP6V0C, ATP6V1A, ATP6V1B2, ATP6V1G1, AZGP1, B2M, B4GALT1, B4GALT5, BGN, BLMH, BLVRB, C16orf89, C1QA, C1QB, C1QC, C1R, C2, C3, C4A, C4B, C4BPA, C5, C6, C7, C8A, C8B, C8G, C9, CACNG6, CALML5, CCDC80, CCL14, CCL18, CD14, CD36, CD53, CD63, CD81, CD82, CD84, CD9, CDH1, CFD, CFH, CFI, CHAD, CHID1, CILP, CILP2, CKB, CLCN7, CLEC11A, CLEC3B, CLU, COL10A1, COL12A1, COL14A1, COL15A1, COL18A1, COL1A1, COL1A2, COL3A1, COL5A2, COL6A1, COL6A2, COL6A3, COL8A1, COLEC12, COMP, CPB2, CPQ, CRIP2, CRTAC1, CST3, CSTA, CSTB, CTSA, CTSB, CTSD, CTSH, CTSZ, CXCL12, CXCL16, DARS1, DENND11, DIP2B, DPP4, DSC1, DSG1, DSP, EFEMP1, EFEMP2, EHD4, EIF4A1, EMILIN1, ENO1, EXT1, F11R, F2, F9, FABP3, FABP5, FAP, FBLN1, FBLN2, FBN1, FCRL5, FERMT3, FGA, FGB, FGG, FLG, FLG2, FN1, FRZB, FTL, GAA, GALNT2, GAPDH, GBA1, GLA, GLRX, GNA13, GNAI2, GNAS, GPNMB, GRXCR2, GSN, H3-7, H4C1, HABP2, HBA1, HBB, HBD, HLA-DPA1, HLA-DQA1, HLA-DRA, HNRNPA2B1, HPX, HRG, HRNR, HSP90B1, HSPA13, HSPA1L, HSPA5, HSPB1, HTRA1, IDH1, IDUA, IGFALS, IGFBP3, IGFBP6, IQGAP1, ITGAX, ITIH1, ITIH2, ITIH4, ITM2B, JUP, KDM4D, KLKB1, KNG1, KPLCE, KRT1, KRT10, KRT14, KRT16, KRT17, KRT2, KRT5, KRT6A, KRT77, KRT78, KRT80, KRT9, LAMA5, LBP, LDHA, LECT2, LEP, LGALS3, LGALS9, LGMN, LIPA, LMNA, LPL, LRP1, LRRC15, LTF, LUM, LY96, LYZ, MAN1A1, MED14, MFAP4, MFGE8, MGAT1, MGP, MIF, MMP1, MMP12, MMP19, MMP9, MSN, MSR1, MXRA5, MYADM, MYH7, MYO1C, MYO1D, NCSTN, NEU1, OAF, OGN, OLFML3, PAM, PCOLCE, PCOLCE2, PDCD6, PDCD6IP, PDIA3, PDIA4, PDIA6, PFN1, PGK1, PGLYRP2, PIP, PKM, PKP1, PLA2G2A, PLA2G7, PLBD1, PLD3, PLEC, PLG, PLOD1, PLTP, PLXDC2, PON1, POSTN, PPIA, PPIB, PPT1, PRDX1, PRDX6, PRELP, PRG4, PROC, PROS1, PRSS23, PSAP, PSMA5, PTER, PTGDS, PTPRC, QSOX1, RAB10, RAB7A, RAC2, RAN, RAP2B, RARRES2, RBP4, RHOG, RNASE4, RPL27A, RPLP2, RPN1, RPS16, RPS28, RPS3, S100A11, S100A14, S100A6, S100A7, S100A9, SAA4, SBSN, SCPEP1, SDCBP, SELENOP, SEMA3C, SERPINA1, SERPINA3, SERPINA4, SERPINB12, SERPINC1, SERPIND1, SERPINE2, SERPINF1, SERPINF2, SERPING1, SFRP2, SFRP4, SLC43A3, SLIT2, SMOC1, SMOC2, SOD3, SPON1, SPP1, SPP2, SRPX, SSR1, STAB1, STOM, SYPL1, TAGLN2, TBC1D32, TGFBI, THBS1, THBS2, THBS3, THBS4, TIMP2, TMBIM1, TNFSF13, TOLLIP, TPP1, TREM2, TSPAN3, TTR, TTYH3, TXN, TYROBP, VAT1, VCAN, VIM, VPS35, VTN, WDR1, ZMYND8, ZSWIM3

Column: mmc3.xlsx-ApoAIV2-1-Gene_names
Genes (822): A2M, ABCB7, ABHD10, ABI3BP, ABLIM1, ACAA2, ACADM, ACADSB, ACADVL, ACAT1, ACO2, ACOT13, ACOT9, ACSL1, ACSS1, ACTA1, ACTC1, ACTN1, ACTN2, ACTN3, ACTN4, ACTR1A, ADH5, ADPRHL1, AFG3L2, AGK, AGL, AHNAK, AIFM1, AK1, AK2, AK3, AK4, AKR1B1, ALB, ALDH2, ALDH4A1, ALDH5A1, ALDH6A1, ALDH7A1, ALDH9A1, ALDOA, ALDOC, ALYREF, AMBP, ANG, ANK1, ANKRD1, ANXA1, ANXA11, ANXA5, ANXA6, ANXA7, AOC3, APCS, APOA1, APOA4, APOC1, APOE, APOH, APOO, APOOL, ARF4, ARHGAP1, ARHGDIA, ARHGDIB, ARL6IP5, ASAH1, ASPN, ATAD1, ATP1A1, ATP1A2, ATP1A3, ATP2A2, ATP5F1A, ATP5F1B, ATP5F1C, ATP5F1D, ATP5ME, ATP5MF, ATP5MG, ATP5MK, ATP5PB, ATP5PD, ATP5PF, ATP5PO, ATPAF2, AUH, B2M, BAG3, BANF1, BCAT2, BCKDHA, BCL2L13, BCS1L, BDH1, BGN, BIN2, BLVRB, BSG, BST2, C16orf96, C1QBP, C3, C4BPA, C8G, C9, CA1, CA2, CA3, CACNA1A, CALD1, CALR, CALU, CANX, CAP1, CAP2, CAPZA2, CASQ2, CAT, CAV1, CAV2, CAVIN1, CAVIN2, CAVIN4, CCDC141, CCDC7, CCDC80, CCT2, CCT3, CCT7, CD36, CD63, CDH13, CDH2, CFH, CFHR1, CFL1, CFL2, CHCHD3, CILP, CIRBP, CISD1, CKAP4, CKB, CKM, CKMT2, CLEC3B, CLTB, CLTC, CLU, CMA1, CMBL, COA3, COA6, COL12A1, COL14A1, COL15A1, COL18A1, COL1A1, COL1A2, COL3A1, COL4A1, COL4A2, COL5A1, COL5A3, COL6A1, COL6A2, COL6A3, COL6A6, COL8A1, COMP, COQ6, COQ7, COQ8A, COQ9, COX17, COX4I1, COX5A, COX5B, COX6A2, COX6B1, COX6C, COX7A1, COX7A2, COX7A2L, COX7C, COXFA4, CPPED1, CPT1B, CPT2, CRAT, CRIP2, CRYAB, CRYM, CRYZ, CS, CSRP1, CSRP3, CST3, CSTB, CTNNA1, CTNNA3, CTNNB1, CTSD, CTTN, CYB5A, CYB5B, CYB5R1, CYB5R3, CYC1, CYCS, DAG1, DBI, DBN1, DBT, DCD, DCN, DCXR, DECR1, DES, DGLUCY, DLAT, DLD, DLST, DMD, DNAJB4, DNASE1L3, DNM1L, DOCK1, DPT, DPYSL2, DPYSL3, DSP, DUSP3, DYNC1H1, DYSF, ECH1, ECHS1, ECI1, ECI2, ECM1, EEF1A2, EEF1D, EEF1G, EEF2, EFEMP1, EHD1, EHD2, EHD3, EHD4, EIF3K, ELN, EMILIN1, ENO1, ENO2, ENO3, EP400, EPB41, EPB42, ERH, ERP44, ESD, ETFA, ETFB, ETFDH, EVI5L, EZR, F13A1, F2, F9, FABP3, FABP5, FAM162A, FBLN1, FBLN2, FBLN5, FBN1, FERMT2, FERMT3, FGA, FGB, FGF18, FGG, FH, FHL1, FHL2, FIS1, FITM2, FKBP3, FLG, FLNA, FLNC, FLOT2, FN1, FRZB, FTH1, FUNDC2, FXN, FXYD1, GANAB, GAPDH, GCDH, GCSH, GDI1, GDI2, GJA1, GLO1, GLRX5, GMEB1, GNAI2, GNAS, GOT1, GOT2, GPD1L, GPI, GPX3, GRAMD4, GRB2, GRHPR, GRPEL1, GSN, GSTK1, GSTO1, GSTP1, GUCY2D, GYG1, GYS1, H4C1, HADH, HADHA, HADHB, HAGH, HBA1, HBB, HBD, HDHD5, HHATL, HIBADH, HIBCH, HIGD1A, HK1, HMGB1, HNRNPA2B1, HNRNPA3, HNRNPD, HNRNPK, HNRNPM, HNRNPU, HP, HPSE2, HRC, HRG, HRNR, HSD17B10, HSD17B12, HSD17B4, HSDL2, HSP90AA1, HSP90AB1, HSP90B1, HSPA2, HSPA5, HSPA8, HSPA9, HSPB1, HSPB2, HSPB6, HSPB7, HSPB8, HSPD1, HSPE1, HSPG2, HTRA1, IARS2, IDH2, IDH3A, IDH3B, IDH3G, IGFBP7, IKBIP, ILK, IMMT, ITGA2B, ITGA7, ITGB1, ITGB3, ITIH1, ITIH2, IVD, JPH2, JUP, KGD4, KIF20B, KNG1, KRT1, KRT10, KRT15, KRT16, KRT2, KRT5, KRT9, LAMA2, LAMA4, LAMA5, LAMB1, LAMB2, LAMC1, LAMP1, LASP1, LBP, LDB3, LDHA, LDHB, LDHD, LGALS1, LGALS3, LIMS1, LMAN1, LMNA, LMO7, LMOD2, LOXL1, LPP, LRPPRC, LTBP1, LTBP2, LTF, LUM, LYPLAL1, LYZ, MACROD1, MACROH2A1, MAOA, MAOB, MAP4, MATN2, MB, MCCC1, MCCC2, MDH1, MDH2, MDK, MECR, MFAP2, MFAP4, MFAP5, MFGE8, MGST2, MGST3, MICOS13, MLIP, MLYCD, MMUT, MPC2, MSN, MT-ATP6, MT-CO1, MT-CO2, MT-CO3, MT-CYB, MT-ND4, MT-ND5, MTCH2, MXRA7, MYBPC3, MYH10, MYH11, MYH13, MYH15, MYH3, MYH4, MYH6, MYH7, MYH7B, MYH8, MYH9, MYL2, MYL3, MYL4, MYL5, MYL6, MYL9, MYO1C, MYOM1, MYOM2, MYOM3, MYOZ2, NACA, NAP1L1, NDUFA1, NDUFA10, NDUFA11, NDUFA12, NDUFA13, NDUFA2, NDUFA3, NDUFA5, NDUFA6, NDUFA7, NDUFA8, NDUFA9, NDUFAB1, NDUFB10, NDUFB11, NDUFB3, NDUFB4, NDUFB5, NDUFB7, NDUFB8, NDUFB9, NDUFS1, NDUFS2, NDUFS3, NDUFS4, NDUFS5, NDUFS6, NDUFS7, NDUFS8, NDUFV1, NDUFV2, NDUFV3, NEBL, NEDD8, NEK4, NES, NEXN, NFS1, NIBAN1, NID1, NID2, NIPSNAP2, NIPSNAP3A, NIPSNAP3B, NLRX1, NNT, NONO, NPM1, NPPA, NRAP, NTN1, OBSCN, OCIAD1, OGDH, OGN, OPA1, ORM1, ORM2, OXCT1, P4HB, PACSIN3, PAPLN, PARK7, PCBP2, PCCA, PCMT1, PCOLCE2, PCYOX1, PDAP1, PDCD6IP, PDHA1, PDHB, PDHX, PDIA3, PDIA4, PDIA6, PDLIM1, PDLIM3, PDLIM5, PEBP1, PFKM, PFKP, PFN1, PGK1, PGM1, PGM5, PHB1, PHB2, PHPT1, PKM, PKP2, PLEC, PLEK, PLG, PLIN4, PLN, PMPCB, PNP, POSTN, PPA2, PPBP, PPIA, PPIB, PPP1R12B, PPP1R12C, PPP2R1A, PRDX1, PRDX2, PRDX3, PRDX4, PRDX5, PRDX6, PRELP, PRKAR1A, PRKCSH, PSAP, PSMA1, PSMA5, PSMA6, PSMB4, PSMB5, PSMC3, PSMD2, PSME1, PTGDS, PYGB, PYGM, QDPR, RAB10, RAB14, RAB21, RAB2A, RAB7A, RAN, RDH13, REEP5, RNASE3, RNH1, RPL10A, RPL11, RPL14, RPL15, RPL17, RPL18, RPL18A, RPL19, RPL21, RPL24, RPL27, RPL28, RPL29, RPL4, RPL7A, RPL8, RPLP2, RPN1, RPS14, RPS16, RPS18, RPS19, RPS20, RPS23, RPS25, RPS28, RPS3, RPS7, RPS8, RPSA, RRAS, RSU1, RTN4, RTRAF, RYR2, S100A1, S100A10, S100A13, S100A4, S100A6, S100A8, S100A9, SAMM50, SBSN, SCARB2, SCO1, SDHA, SDHB, SEC22B, SERPINA1, SERPINB6, SERPINC1, SERPIND1, SERPINE2, SERPINF1, SERPINH1, SFRP1, SFXN1, SGCA, SGCB, SGCD, SGCG, SIRT5, SLC20A2, SLC25A11, SLC25A12, SLC25A13, SLC25A20, SLC25A3, SLC25A5, SLC2A1, SLC2A4, SLC4A1, SLC8A1, SLF1, SLMAP, SMOC1, SMOC2, SMPX, SMYD1, SNRPD1, SNTA1, SNTB2, SNW1, SOD1, SOD2, SOD3, SORBS1, SORBS2, SPON1, SPRYD4, SPTA1, SPTAN1, SPTB, SPTBN1, SPTBN4, SRL, SRPX, SRSF3, SSBP1, SSPN, STBD1, STOM, STOML2, STT3B, SUCLA2, SUCLG1, SUCLG2, SVIL, SYNM, SYNPO, SYNPO2, SYNPO2L, TAGLN, TAGLN2, TAX1BP3, TCAP, TF, TGFBI, TGM2, THBS1, THBS4, THSD4, TIMM13, TIMM8A, TIMP3, TINAGL1, TJP1, TLN1, TLN2, TMEM109, TMEM126A, TMEM143, TMEM65, TMOD1, TMSB10, TMSB4X, TNNC1, TNNI1, TNNI3, TNNT2, TNS1, TNXB, TOP1, TPI1, TPM1, TPM2, TPM3, TPM4, TPP1, TPT1, TRAP1, TST, TTN, TTR, TUBA4A, TUBA8, TUBB1, TUFM, TXN, UGP2, UNC45B, UQCR10, UQCRB, UQCRC1, UQCRC2, UQCRH, UQCRQ, VAPA, VASP, VCAN, VCL, VCP, VDAC1, VDAC2, VDAC3, VIM, VTN, VWA1, VWF, WARS1, WASHC3, WDR1, WT1, XDH, XIRP1, YBX1, YBX3, YWHAB, YWHAE, YWHAG, YWHAQ, YWHAZ, ZW10

Column: mmc3.xlsx-ApoAIV2-2-Gene_names
Genes (896): A1BG, A2M, AAMDC, ABCB11, ABHD10, ABI3BP, ABLIM1, ACAA2, ACADM, ACADS, ACADSB, ACADVL, ACAT1, ACO1, ACO2, ACOT11, ACOT13, ACOT9, ACSL1, ACSS1, ACTA1, ACTC1, ACTN1, ACTN2, ACTN4, ACTR1A, ACTR2, ACTR3, ADH5, ADHFE1, ADPRHL1, ADSS1, AFG3L2, AGL, AHCY, AHNAK, AHSG, AIFM1, AK1, AK2, AK3, AK4, AKR1B1, AKR7A2, ALB, ALDH2, ALDH4A1, ALDH5A1, ALDH6A1, ALDH7A1, ALDH9A1, ALDOA, ALDOC, AMBP, ANK1, ANK2, ANKRD1, ANKRD18B, ANKRD2, ANKRD27, ANXA1, ANXA11, ANXA5, ANXA6, ANXA7, APCS, APOA1, APOA2, APOA4, APOC1, APOC3, APOE, APOH, APOO, APOOL, ARF4, ARHGAP44, ARHGDIA, ARHGDIB, ARL6IP5, ARPC2, ASAH1, ASPN, ATAD1, ATG16L1, ATP1A1, ATP1A2, ATP1A3, ATP1B1, ATP2A2, ATP5F1A, ATP5F1B, ATP5F1C, ATP5F1D, ATP5IF1, ATP5ME, ATP5MF, ATP5MG, ATP5MK, ATP5PB, ATP5PD, ATP5PF, ATP5PO, ATPAF1, AUH, AZGP1, B2M, BAG2, BAG3, BANF1, BCAM, BCAP29, BCAT2, BCKDHA, BCL2L13, BCS1L, BDH1, BGN, BLVRB, BPHL, BST2, C16orf96, C1QB, C1QBP, C3, C4BPA, C5, C8A, C9, CA1, CA2, CACNA2D1, CALD1, CALR, CALU, CAMK2B, CAMK2D, CANX, CAP1, CAP2, CAPNS1, CAPZA2, CAPZB, CASQ2, CAT, CAV1, CAV2, CAVIN1, CAVIN2, CAVIN4, CCDC141, CCT3, CCT5, CCT7, CCT8, CD151, CD36, CDC42, CDH13, CDH2, CDS2, CES2, CFH, CFL1, CFL2, CHCHD10, CHCHD3, CHCHD6, CILP, CISD1, CKB, CKM, CKMT2, CLIC1, CLIC4, CLIC5, CLTC, CLU, CMBL, CMYA5, COA3, COA6, COL12A1, COL14A1, COL15A1, COL18A1, COL1A1, COL1A2, COL3A1, COL4A2, COL5A3, COL6A1, COL6A2, COL6A3, COL8A1, COMP, COPS5, COQ3, COQ5, COQ6, COQ7, COQ8A, COQ9, CORO1C, COX20, COX4I1, COX5A, COX5B, COX6A2, COX6B1, COX6C, COX7A1, COX7A2, COX7A2L, COX7B, COX7C, COXFA4, CP, CPA3, CPT1B, CPT2, CRAT, CRIP2, CROCC, CRYAB, CRYM, CRYZ, CS, CSDC2, CSRP1, CSRP3, CSTA, CSTB, CTNNA1, CTNNA3, CTNNB1, CTSB, CTSD, CTTN, CUTA, CYB5B, CYB5R1, CYB5R3, CYC1, CYCS, DAD1, DAG1, DARS1, DBI, DBN1, DBNL, DBT, DCD, DCN, DCTN1, DCTN2, DCXR, DDB1, DDOST, DECR1, DES, DIABLO, DLAT, DLD, DLST, DMAC2L, DMD, DNAJB4, DNAJB6, DNM1L, DOCK7, DPT, DPYSL2, DPYSL3, DSG2, DSP, DSTN, DUSP3, DYNC1H1, DYNC1I2, DYSF, ECH1, ECHS1, ECI1, ECI2, EEF1A2, EEF1D, EEF1G, EEF2, EFEMP1, EHD1, EHD2, EHD3, EHD4, EIF3K, EIF4H, ELAVL1, ELN, EMD, EMILIN1, ENO1, ENO3, EPHX1, ERH, ESD, ETFA, ETFB, ETFDH, EZR, F13A1, F2, F9, FABP3, FABP5, FAM162A, FBLN1, FBLN2, FBLN5, FBN1, FDX1, FECH, FERMT2, FGA, FGB, FGG, FH, FHL1, FHL2, FKBP3, FLNA, FLNC, FN1, FRZB, FSCN1, FTH1, FUNDC2, FXN, GAPDH, GC, GCDH, GCSH, GDI1, GDI2, GLO1, GLRX5, GNAI2, GNAS, GOT1, GOT2, GPC1, GPD1L, GPI, GPT, GPX3, GRHPR, GRPEL1, GSN, GSTK1, GSTM3, GSTO1, GSTP1, GSTT1, GYG1, GYS1, H1-0, H4C1, HADH, HADHA, HADHB, HAGH, HBA1, HBB, HBD, HBG1, HBG2, HDHD5, HEBP2, HECTD4, HHATL, HIBADH, HIBCH, HIGD1A, HK1, HLA-A, HNRNPA2B1, HNRNPA3, HNRNPD, HNRNPK, HNRNPU, HP, HPX, HRC, HRNR, HSD17B10, HSD17B12, HSD17B4, HSD17B8, HSDL2, HSP90AA1, HSP90B1, HSPA2, HSPA5, HSPA8, HSPA9, HSPB1, HSPB2, HSPB3, HSPB6, HSPB7, HSPD1, HSPE1, HSPG2, HTRA1, IARS2, IDH2, IDH3A, IDH3B, IDH3G, ILK, IMMT, IQGAP1, ISCA2, ISOC1, ITGA7, ITGB1, ITIH1, ITIH2, ITIH4, IVD, JPH2, JUP, KCNIP3, KGD4, KNG1, KPNB1, KRT1, KRT10, KRT2, KRT5, KRT6B, KRT9, L2HGDH, LACTB, LAMA2, LAMA4, LAMA5, LAMB1, LAMB2, LAMC1, LAMP1, LAP3, LARP1, LASP1, LBP, LDB3, LDHA, LDHB, LDHD, LETM1, LGALS1, LGALS3, LGALS3BP, LIMS1, LMAN1, LMNA, LMNB2, LMOD2, LONP1, LRPPRC, LRRC75A, LTBP1, LTBP2, LUM, LYPLAL1, MACROD1, MAOA, MAOB, MAP1B, MAP3K20, MAP4, MAPK1, MATR3, MB, MCAM, MCCC1, MCCC2, MCEE, MDH1, MDH2, MDK, ME2, MFAP5, MFGE8, MFN2, MGST3, MICOS10, MICOS13, MIF, MLEC, MLIP, MLYCD, MMAB, MMUT, MPC2, MSN, MSRA, MT-ATP6, MT-CO1, MT-CO2, MT-CO3, MT-CYB, MT-ND5, MTCH2, MTX1, MTX2, MXRA7, MYBPC3, MYH10, MYH13, MYH14, MYH3, MYH4, MYH6, MYH7, MYH8, MYH9, MYL2, MYL3, MYL4, MYL5, MYL6, MYO1C, MYOM1, MYOM2, MYOM3, MYOZ2, N4BP3, NACA, NAP1L1, NAP1L4, NCEH1, NDUFA1, NDUFA10, NDUFA11, NDUFA12, NDUFA13, NDUFA2, NDUFA5, NDUFA6, NDUFA7, NDUFA8, NDUFA9, NDUFAB1, NDUFB10, NDUFB11, NDUFB3, NDUFB4, NDUFB5, NDUFB7, NDUFB8, NDUFB9, NDUFS1, NDUFS2, NDUFS3, NDUFS4, NDUFS5, NDUFS6, NDUFS7, NDUFS8, NDUFV1, NDUFV2, NEBL, NES, NEXN, NFS1, NIBAN1, NID1, NID2, NIPSNAP2, NIPSNAP3A, NIPSNAP3B, NLRC5, NNT, NONO, NPM1, NPPA, NRAP, NTN1, NUCLEOLIN, NUDC, OBSCN, OCIAD1, OGDH, OGN, OPA1, ORM1, ORM2, OTUB1, OXCT1, P4HB, PACSIN3, PALM, PALMD, PARK7, PCBD2, PCBP1, PCCA, PCMT1, PCOLCE2, PCYOX1, PDCD6, PDCD6IP, PDHA1, PDHB, PDHX, PDIA3, PDIA6, PDK1, PDLIM1, PDLIM3, PDLIM5, PDP1, PEBP1, PECAM1, PFKM, PFKP, PFN1, PGAM1, PGAM2, PGK1, PGM1, PGM5, PGRMC2, PHB1, PHB2, PHPT1, PKM, PKP2, PLEC, PLEK, PLG, PLGRKT, PLIN4, PLN, PMPCA, PMPCB, POSTN, PPA2, PPIA, PPIB, PPIF, PPP1R12B, PPP1R7, PPP2R1A, PPP5C, PRDX1, PRDX2, PRDX3, PRDX5, PRDX6, PRELP, PRKAA2, PRKAR1A, PRKCSH, PRPH, PSMA1, PSMA4, PSMA5, PSMA6, PSMC5, PSMD2, PSMD4, PSME1, PTGES2, PTGFRN, PTGIS, PYGB, PYGM, R3HDM1, RAB14, RAB1A, RAB21, RAB2A, RAN, RARS1, RBM46, RDH13, REEP5, RNH1, RPL10A, RPL11, RPL14, RPL15, RPL17, RPL18, RPL19, RPL21, RPL24, RPL3, RPL35, RPL4, RPL8, RPL9, RPLP2, RPN1, RPS13, RPS14, RPS16, RPS18, RPS19, RPS20, RPS21, RPS24, RPS26, RPS3, RPS3A, RPS4X, RPS5, RPS6, RPS8, RPS9, RPSA, RRAS, RRAS2, RSU1, RTCB, RTN4, RTRAF, RYR2, S100A1, S100A10, S100A4, S100A6, S100A9, SAMM50, SAR1B, SCARB2, SCCPDH, SCO1, SDHA, SDHB, SDR39U1, SEC22B, SELENBP1, SERBP1, SERPINA1, SERPINA3, SERPINB6, SERPINC1, SERPINE2, SERPINF1, SERPING1, SERPINH1, SFRP1, SFXN1, SGCA, SGCB, SGCD, SGCG, SH3BGR, SH3BGRL3, SIGLEC16, SIRT3, SIRT5, SLC16A7, SLC25A11, SLC25A12, SLC25A20, SLC25A24, SLC25A3, SLC25A4, SLC25A5, SLC27A6, SLC4A1, SLC8A1, SLMAP, SMC1A, SMOC1, SMOC2, SMPX, SMYD1, SNRPD1, SNTA1, SOD1, SOD2, SORBS1, SORBS2, SPR, SPRYD4, SPTAN1, SPTB, SPTBN1, SQOR, SRI, SRL, SSBP1, SSPN, STOM, STOML2, SUCLA2, SUCLG1, SUCLG2, SUGT1, SUOX, SVIL, SYNM, SYNPO, SYNPO2, SYNPO2L, TAGLN, TAGLN2, TAX1BP3, TBCA, TCAP, TF, TGFBI, TGM2, THBS1, THBS4, THSD4, TIMM13, TIMM21, TIMM44, TIMM8A, TIMMDC1, TINAGL1, TLN1, TLN2, TMED10, TMED2, TMED7, TMEM109, TMEM143, TMEM43, TMEM65, TMOD1, TMT1A, TNNC1, TNNI3, TNNT2, TNS1, TNXB, TOP1, TPD52L2, TPI1, TPM1, TPM2, TPM3, TPM4, TPP1, TPT1, TRAP1, TST, TTN, TTR, TUBA4A, TUBA8, TUBB6, TUFM, TXN, TXNRD1, TXNRD2, UBA1, UGP2, UNC45B, UQCR10, UQCRB, UQCRC1, UQCRC2, UQCRH, UQCRQ, USP14, VAPA, VAT1, VCAN, VCL, VCP, VDAC1, VDAC2, VDAC3, VIM, VTN, VWA1, VWF, WARS1, WDR1, XIRP1, XIRP2, YBX1, YBX3, YWHAB, YWHAE, YWHAG, YWHAQ, YWHAZ, ZYX

Column: mmc3.xlsx-ApoAIV2-3-Gene_names
Genes (568): AAMDC, ABLIM1, ACAA2, ACADM, ACADS, ACADSB, ACADVL, ACAT1, ACO1, ACO2, ACOT13, ACOT9, ACSL1, ACSS1, ACTA1, ACTC1, ACTN1, ACTN2, ACTN4, ADH1B, ADH4, ADH5, ADIPOQ, ADPRHL1, AHNAK, AHSG, AIFM1, AK1, AK2, AK3, AK4, ALB, ALDH2, ALDH4A1, ALDH5A1, ALDH6A1, ALDOA, ALDOB, ALDOC, AMBP, ANKRD1, ANXA1, ANXA11, ANXA5, ANXA6, AOC3, APCS, APOA1, APOA4, APOC1, APOE, APOH, ARHGAP29, ATP1B1, ATP2A2, ATP5F1A, ATP5F1B, ATP5F1C, ATP5F1D, ATP5ME, ATP5MF, ATP5MG, ATP5MK, ATP5PB, ATP5PD, ATP5PF, ATP5PO, BANF1, BCAT2, BCKDHA, BCS1L, BGN, BLVRB, C1QBP, C9, CA1, CA3, CALML5, CALR, CALU, CANX, CAPZA2, CAPZB, CASQ2, CAT, CAV2, CAVIN1, CAVIN2, CAVIN4, CD59, CDH13, CDH2, CHCHD3, CISD1, CKB, CKM, CKMT2, CLIC4, CLTB, CLU, COL15A1, COL18A1, COL1A1, COL1A2, COL3A1, COL4A2, COL6A1, COL6A2, COL6A3, COQ8A, COQ9, COX17, COX4I1, COX5A, COX5B, COX6B1, COX6C, COX7A1, COX7A2, COXFA4, CPNE3, CPT1B, CPT2, CRAT, CRIP2, CRYAB, CRYM, CRYZ, CS, CSRP1, CSRP3, CSTB, CTNNB1, CTSB, CTSD, CTSG, CUTA, CYB5A, CYB5R1, CYB5R3, CYC1, CYCS, DAG1, DBI, DCXR, DECR1, DES, DGLUCY, DLAT, DLD, DLST, DMD, DNM1L, DSP, DSTN, DUSP3, DYSF, ECH1, ECHS1, ECI1, ECI2, EEF1A2, EEF1D, EEF1G, EEF2, EHD2, EHD4, EIF4A1, ELANE, EMILIN1, ENO1, ENO3, ESD, ETFA, ETFB, ETFDH, EZR, F9, FABP3, FABP4, FABP5, FAM162A, FBLN2, FBN1, FGA, FGB, FGG, FH, FHL1, FHL2, FKBP1A, FLNA, FLNC, FN1, FTH1, FTL, FXYD1, GANAB, GAPDH, GBE1, GCDH, GDI2, GLO1, GNB1, GOT1, GOT2, GPD1, GPD1L, GPI, GPX3, GSN, GSTK1, GSTO1, GSTP1, GYG1, GYS1, H3-7, H4C1, HADH, HADHA, HADHB, HBA1, HBB, HBD, HIBADH, HIBCH, HINT2, HK1, HNRNPA2B1, HNRNPK, HRC, HRNR, HSD17B10, HSDL2, HSP90AA1, HSP90AB1, HSP90B1, HSPA5, HSPA8, HSPA9, HSPB1, HSPB2, HSPB6, HSPB7, HSPD1, HSPE1, HSPG2, IDH1, IDH2, IDH3A, IDH3B, IDH3G, IKBIP, IL21, ILK, IMMT, ISOC1, ITGA7, ITIH1, ITIH2, JUP, KGD4, KRT1, KRT10, KRT5, KRT9, LAMA2, LAMA5, LAMB1, LAMB2, LAMC1, LAP3, LDB3, LDHA, LDHB, LDHD, LGALS1, LGALS3BP, LMNA, LRP1B, LRPPRC, LUM, LYZ, MACROD1, MAOA, MAOB, MB, MCCC1, MCCC2, MDH1, MDH2, MDK, MECR, MFAP5, MFGE8, MGST3, MIF, MLIP, MPC2, MPST, MSN, MT-ATP6, MT-CO1, MT-CO2, MT-CO3, MT-CYB, MT-ND1, MT-ND3, MYBPC3, MYH1, MYH13, MYH2, MYH3, MYH6, MYH7, MYH9, MYL2, MYL3, MYL4, MYL5, MYL9, MYO1A, MYOM1, MYOM2, MYOM3, MYOZ2, NACA, NDUFA10, NDUFA11, NDUFA12, NDUFA13, NDUFA2, NDUFA5, NDUFA6, NDUFA7, NDUFA8, NDUFA9, NDUFAB1, NDUFB10, NDUFB11, NDUFB3, NDUFB4, NDUFB5, NDUFB6, NDUFB7, NDUFB8, NDUFB9, NDUFS1, NDUFS2, NDUFS3, NDUFS4, NDUFS5, NDUFS6, NDUFS7, NDUFS8, NDUFV1, NDUFV2, NDUFV3, NEBL, NES, NFS1, NHLRC2, NIBAN1, NID1, NID2, NIPSNAP2, NIPSNAP3B, NNT, NUCLEOLIN, OGDH, ORM1, ORM2, OXCT1, P4HB, PARK7, PCCB, PCMT1, PDHA1, PDHB, PDHX, PDIA3, PDIA4, PDIA6, PDK4, PDLIM1, PDLIM5, PEBP1, PFKM, PFN1, PGK1, PGM1, PGM5, PHB1, PHB2, PIK3C2B, PKM, PKP2, PLEC, PLGRKT, PLN, POSTN, PPIA, PPIB, PPP1R12B, PPP2R1A, PRDX1, PRDX2, PRDX3, PRDX5, PRDX6, PRELP, PSMA1, PSMA5, PSMA6, PSMB6, PSMD9, PTGDS, PTGES2, PUS7, PYGB, QDPR, RACK1, RAN, RAP1GDS1, RAPGEF6, RDH8, RHOA, RNH1, RPL11, RPL13, RPL15, RPL18, RPL19, RPL21, RPL22, RPL23A, RPL24, RPL27, RPL27A, RPL28, RPL29, RPL31, RPL35, RPL4, RPL6, RPL7, RPL7A, RPL8, RPLP2, RPS13, RPS14, RPS16, RPS18, RPS19, RPS20, RPS28, RPS3, RPS9, RPSA, RTCB, RTTN, S100A1, S100A6, S100A9, SAMM50, SARM1, SDHA, SDHB, SELENBP1, SERPINA1, SERPINA3, SERPINB6, SERPINC1, SFRP1, SGCD, SGCG, SH3BGR, SH3BGRL3, SIAE, SIRT5, SLC25A11, SLC25A12, SLC25A13, SLC25A3, SLC25A4, SLC25A6, SLC4A1, SLC4A4, SLIRP, SLMAP, SMOC2, SMYD1, SOD1, SOD2, SORBS1, SORBS2, SPTAN1, SPTBN1, SRCIN1, SRL, SRSF3, SSBP1, STOML2, SUCLA2, SUCLG1, SUCLG2, SYNM, SYNPO2L, TAGLN, TAGLN2, TAX1BP3, TBXT, TCAP, TF, TGFBI, TGM2, THBS1, TIMM13, TIMM8A, TINAGL1, TLN1, TMOD1, TMSB4X, TNC, TNNC1, TNNI3, TNNT2, TOMM70, TOP1, TPI1, TPM1, TPM2, TPM3, TPM4, TPP1, TPT1, TRIM4, TST, TTN, TTR, TUBA4A, TUBA8, TUBB, TUFM, TXN, UGP2, UQCR10, UQCRB, UQCRC1, UQCRC2, UQCRH, UQCRQ, VAPA, VCL, VCP, VDAC1, VDAC2, VDAC3, VIM, VTN, WDPCP, XIRP1, YBX1, YBX3, YWHAB, YWHAE, YWHAQ, YWHAZ

Column: mmc3.xlsx-ApoAIV2-4-Gene_names
Genes (505): ABLIM1, ACAA2, ACAD8, ACADM, ACADS, ACADSB, ACADVL, ACAT1, ACO2, ACOT13, ACOT9, ACSL1, ACTA1, ACTN1, ACTN2, ACTN4, ADPRHL1, AFG3L2, AHNAK, AIFM1, AK3, AK4, ALB, ALDH2, ALDH4A1, ALDH5A1, ALDH6A1, ALDH7A1, ALDOA, ALDOC, ALOX12, AMBP, ANKRD1, ANXA11, ANXA2, ANXA5, ANXA6, APCS, APOA1, APOA4, APOE, APOH, APOO, APOOL, ARHGAP44, ASAH1, ATAD3A, ATP1A2, ATP2A2, ATP5F1A, ATP5F1B, ATP5F1C, ATP5F1D, ATP5IF1, ATP5ME, ATP5MF, ATP5MG, ATP5PB, ATP5PD, ATP5PF, ATP5PO, BAG3, BCKDHA, BCKDK, BCL2L13, BDH1, BGN, C16orf96, C1QBP, CALD1, CALML5, CALU, CANX, CAPZA2, CAPZB, CASQ2, CAVIN1, CAVIN2, CAVIN4, CDH13, CDH2, CDK3, CFL1, CFL2, CHCHD3, CILP, CISD1, CKB, CKM, CKMT2, CLTC, CLU, CNTRL, COL15A1, COL18A1, COL1A1, COL1A2, COL3A1, COL4A1, COL4A2, COL5A2, COL6A1, COL6A2, COL6A3, COQ10A, COQ3, COQ8A, COQ9, COX17, COX4I1, COX5A, COX5B, COX6B1, COX6C, COX7A1, CPT1B, CPT2, CRAT, CRIP2, CRYAB, CRYM, CS, CSRP3, CTNNA1, CTNNA3, CTNNB1, CTSD, CYB5B, CYB5R1, CYB5R3, CYC1, CYCS, CYSLTR2, DBT, DCXR, DECR1, DES, DGLUCY, DLAT, DLD, DLST, DMD, DNAJC11, DSG2, DSP, DTNA, DYNC1H1, DYSF, ECH1, ECHS1, ECI1, ECI2, EEF1A2, EEF1D, EEF2, EHD2, EHD4, EIF4H, EMILIN1, ENO1, ENO3, EPDR1, ERP29, ETFA, ETFB, ETFDH, EZR, FABP3, FABP5, FARSA, FAU, FBLN2, FBN1, FGA, FGB, FGG, FH, FHL1, FHL2, FLNC, FN1, FXYD1, GANAB, GAPDH, GCDH, GMEB1, GNB1, GOT1, GOT2, GPC1, GPI, GRAMD4, GRHPR, GSN, GSTK1, GSTP1, GUCY2D, GYS1, H1-0, H4C1, HADH, HADHA, HADHB, HBA1, HBB, HIBADH, HIGD1A, HK1, HLA-A, HNRNPA2B1, HNRNPK, HNRNPM, HRC, HRNR, HSD17B10, HSP90AA1, HSP90AB1, HSP90B1, HSPA2, HSPA5, HSPA8, HSPA9, HSPB1, HSPB6, HSPB7, HSPB8, HSPD1, HSPE1, HSPG2, HTRA1, IARS2, IDH2, IDH3A, IDH3B, IDH3G, IKBIP, IMMT, ITGB1, JUP, KCNIP3, KGD4, KIF20B, KRT1, KRT10, KRT14, KRT16, KRT2, KRT5, KRT9, LAMA2, LAMA4, LAMA5, LAMB1, LAMB2, LAMC1, LAMTOR1, LASP1, LDB3, LDHB, LGALS1, LGALS3BP, LMNA, LMNB2, LONP1, LRPPRC, LTBP2, LUM, LYZ, MACROD1, MAOA, MAOB, MAP4, MB, MCCC2, MDH1, MDH2, MFAP5, MFGE8, MLIP, MPC2, MT-CO2, MTCH2, MXRA7, MYBPC3, MYH1, MYH13, MYH2, MYH3, MYH6, MYH7, MYH9, MYL2, MYL3, MYL4, MYL5, MYOM1, MYOM2, MYOM3, MYOZ2, MYPN, NACA, NDUFA10, NDUFA11, NDUFA12, NDUFA13, NDUFA2, NDUFA5, NDUFA6, NDUFA7, NDUFA8, NDUFA9, NDUFAB1, NDUFB10, NDUFB11, NDUFB3, NDUFB4, NDUFB5, NDUFB6, NDUFB8, NDUFB9, NDUFS1, NDUFS3, NDUFS4, NDUFS5, NDUFS7, NDUFS8, NDUFV1, NDUFV2, NEBL, NES, NID1, NID2, NIPSNAP2, NNT, NRAP, NRIP1, OBSCN, OCIAD1, OGDH, OGN, OPA1, OXCT1, P4HB, PACSIN3, PALMD, PAMR1, PARK7, PCCA, PCCB, PCMT1, PDHA1, PDHB, PDHX, PDIA3, PDIA6, PDLIM1, PDLIM3, PDLIM5, PEBP1, PFKM, PGK1, PGM5, PHB1, PHB2, PKM, PKP2, PLEC, PLIN4, PLN, POSTN, PPIA, PPIF, PPP1R12B, PRDX1, PRDX2, PRDX3, PRDX5, PRELP, PRKCSH, PRXL2A, PSMA1, PTGDS, PTGES2, PYCR2, PYGB, QTRT1, RAB21, RAB7A, RGL4, RNH1, RPL15, RPL23A, RPL24, RPL27A, RPL28, RPL29, RPL31, RPL4, RPL7A, RPL8, RPLP2, RPS16, RPS28, RPS8, RRAS, RRAS2, S100A1, S100A13, SAMM50, SDHA, SDHB, SEC22B, SERBP1, SFRP1, SGCA, SGCD, SGCG, SIRT5, SLC20A2, SLC25A11, SLC25A12, SLC25A13, SLC25A3, SLC25A4, SLC25A5, SLC25A6, SLC4A4, SLIRP, SLMAP, SMG9, SMOC2, SMPX, SMYD1, SOD2, SORBS1, SORBS2, SPTAN1, SPTB, SPTBN1, SRL, SSBP1, SUCLA2, SUCLG1, SUCLG2, SVIL, SYNM, SYNPO, SYNPO2, SYNPO2L, TAGLN2, TBXT, TCAP, TF, TGFBI, TGM2, THBS4, THSD4, TIMM8A, TIMMDC1, TINAGL1, TLN1, TLN2, TMOD1, TNNC1, TNNI3, TNNT2, TNS1, TNXB, TOMM40L, TPI1, TPM1, TPM2, TPM3, TPM4, TPP1, TPT1, TRAP1, TST, TTN, TUBA4A, TUBB, TUFM, TXN, UBN2, UGP2, UNC45B, UQCRB, UQCRC1, UQCRC2, UQCRQ, VCL, VCP, VDAC1, VDAC2, VIM, VTN, WDPCP, WDR87, XIRP1, YBX1, YBX3, YJU2, YWHAE, YWHAG, ZNF583
